Paper: PMC8926403 (part 1 of 4)
Source: Rummagene, which extracts columns of genes from supplementary tables. Genes are given as human symbols even where the study used another organism, and not in the table's order.

Column: elife-74338-fig6-data2.xlsx-NSC_Full_Enrichr_Output-Unnamed_8
Caption: identified enriched gene sets in the DE transcripts in Fbw7−/− cells (Figure 6B and **Figure 6—source data 2**)  Enrichr output for U5-NSC differentially expressed genes.This Excel file includes the TRANSFAC & JASPAR, MSigDB, and GO term outputs enriched in differential (upregulated or downregulated) genes in Fbw7−/− NSCs. GO, gene ontology; NSC, neural stem cell
Genes (57): FAAH, ST6GAL1, KCNG1, NR4A1, BCAN, CHRNA1, CSF1R, KLLN, OXTR, RAB3A, LAMB3, COL18A1, TSPYL2, FADS2, HHIP, CD74, DMTN, PDGFRB, IL4R, PRR5, ACVR1, DOCK6, RYR2, JAG2, PELI2, PYGB, CNTNAP1, CHRM3, LEF1, MMP7, CDKN1A, AHNAK, HLA-DRB5, GREM1, FLG, FHOD1, TFPI2, CIITA, CD82, VCAM1, MREG, SLC36A1, LRRC15, WNT5B, AFAP1L2, GPM6A, STEAP3, ANKRD33B, PTGER4, COL1A1, PRKCB, ACTA2, SPON2, CFH, CDKN1C, CDSN, FRMPD4

Column: elife-74338-fig6-data2.xlsx-NSC_Full_Enrichr_Output-Unnamed_9
Genes (60): CEP126, PNCK, FHOD1, WWC2, HSPB1, CD82, VCAM1, PALM3, AHNAK, CEMIP, SPHK1, CSF1, ROBO3, LOXL1, EGLN3, CIITA, HHIP, CLSTN2, HLA-DMA, MGST1, CDKN1A, NLGN1, IL4R, CD74, ITGB2, SERPINE1, HLA-DRB5, STEAP3, POSTN, SPON2, COL18A1, EFEMP1, HR, ENDOD1, STXBP2, GPC1, PYGB, PRR5, IGFBP1, ATP8B1, JAG1, CSF1R, FAAH, KCNIP3, ID2, ITGB3, ANKRD33B, DOCK6, ECM2, CDKN2B, LUM, LRRC4, ACTA1, CCND2, CDSN, SPEF1, COL4A2, IGFBP5, CFH, CNTNAP1

Column: elife-74338-fig6-data2.xlsx-NSC_Full_Enrichr_Output-Unnamed_10
Genes (70): WNT5B, LTBP2, LRRC4, MTHFD2, PELI2, CNTNAP1, IGFBP5, GPM6A, MSI1, HLA-DMB, FZD4, ADAMTS14, HHIP, FAAH, COL18A1, LOXL1, CEMIP, CLDN2, FABP5, PTPRM, RASEF, MLC1, FHOD1, ID1, SLC30A3, STEAP3, CROCC, SPHK1, WNT5A, ANKRD33B, EBI3, LUM, TNFAIP6, CSF1, RRAD, ITGB2, UBASH3B, SNAI2, JAG1, RYR2, ACSL1, SERPINE1, VCAM1, KAZN, TNFAIP3, CIITA, HR, DUSP1, NDNF, AK4, HLA-DRB5, NTRK3, TMEM63C, DOCK5, VCAN, BACH2, VGF, ITGA3, PDE2A, ITGB3, SLC1A4, OXTR, ZC4H2, IL34, HLA-DPB1, CD82, PCSK9, TNFAIP2, PMP22, SPEF1

Column: elife-74338-fig6-data2.xlsx-NSC_Full_Enrichr_Output-Unnamed_11
Genes (67): LAMB3, PDE2A, IL4R, HLA-DQA1, ADAMTS12, PDGFA, SEMA7A, FHOD1, RRBP1, AHR, PHKA2, ADAMTS3, DNHD1, STEAP3, SERPINE1, SPHK1, THBS1, PRKCD, HLA-DPB1, LUM, AK4, RRAD, CHRD, PAPSS2, ARHGAP42, RHBDF2, IRF1, MLC1, CEMIP, WNT5A, CD9, ID3, PCSK9, COL6A1, ANKRD33B, ITGA11, ESPN, LRRC4, CTSL, LIF, COMP, SPRY4, STC2, TCIRG1, ANTXR1, FGF1, ITGB3, CLDN2, HR, WNT5B, BHLHE41, HLA-DRB1, TNFAIP6, CDKN1A, LOXL1, PRKCB, HEY1, ACTC1, AHNAK, COL18A1, CD82, SCD, MSI1, FZD4, LEF1, ITGA3, ITGB2

Column: elife-74338-fig6-data2.xlsx-NSC_Full_Enrichr_Output-Unnamed_12
Genes (72): FN1, SERPINE1, CSF1, LIPE, F11R, HLA-DRB1, ADAMTS14, HLA-DOA, WNT5A, SPHK1, LRRC32, FGF1, CAMK2A, CACNA1H, FHOD1, SOX1, PDGFA, PTPRM, COL10A1, IKZF2, ANKRD33B, ANTXR1, TPPP, CD82, CHRD, WNT5B, TCIRG1, ITGB2, SMAD6, DPP4, ALDH1L2, VCAM1, HSPB1, NTRK3, ITGA3, LPL, PCSK9, ZFP36L1, SLC1A4, TNFAIP6, AK4, ITGB3, EBI3, THBS1, FRMPD4, FST, ASCL1, TMEM92, CCDC102B, TFPI2, HYAL1, PDE2A, BGN, AHR, BHLHE41, LIF, EFEMP1, TNFAIP3, MT2A, MT1X, SEMA7A, COL6A1, DDR2, ISG20, ADAMTS12, HCN2, PTHLH, MAP2, TF, AQP1, P3H1, DDIT4

Column: elife-74338-fig6-data2.xlsx-NSC_Full_Enrichr_Output-Unnamed_13
Genes (76): BMP8B, RHOF, VEGFA, PTPRM, HLA-DQA1, FADS2, HLA-DMA, CSF1, F11R, WNT5A, AHR, SMAD7, ITGB3, ZFP36, LEF1, BHLHE41, ADAMTSL4, FGF13, HLA-DPA1, CLDN1, TRAF1, DOCK10, EDNRB, PAPSS2, ALDH2, TGM1, HSPB1, TF, CYP1B1, HCN2, DUSP15, ALDH1L2, CDH4, ELFN1, SLC26A6, GNG4, FHOD1, AQP1, CYP46A1, HHIP, CCNA1, MLC1, TNFAIP3, IL4I1, LIF, COMP, PRKCD, NABP1, HMOX1, FN1, PML, DCBLD2, SERPINE1, HR, SOD3, ADAMTS3, ARPC1B, LUM, HLA-DPB1, TCIRG1, CTSV, THBS1, PDGFA, CAMK2A, UBASH3B, CFH, ESPN, COL8A1, THSD1, SLC7A11, TNFAIP2, RFLNA, SLC1A4, CD9, LOXL1, ITGB2

Column: elife-74338-fig6-data2.xlsx-NSC_Full_Enrichr_Output-Unnamed_14
Genes (79): SLC26A6, PIDD1, SOD2, CTSL, PML, ADAMTS12, CCND2, ESPN, ZFP36, SEC14L2, CD9, RPS6KA2, CCL2, ADAMTSL4, GAS6, UCHL1, TNFAIP3, BPGM, CALB1, NDNF, SOX1, SLC39A14, TCF7, ITGA7, HLA-DRB1, TMEM92, CLTCL1, RGS4, ISG20, CYTH3, LOXL1, PDGFA, HSPG2, PAPSS2, HLA-DQB1, BBC3, TRAF1, TNFAIP6, CLDN1, CAMK2A, MT2A, CBS, ATP2B1, HLA-DMA, COL24A1, ELFN1, TCIRG1, VEGFA, CTSV, LEF1, ZFP36L1, AQP1, STC2, VXN, FGF1, IL4I1, ARHGAP6, COMP, PCSK9, ISLR, HMOX1, GRIK4, PTPRM, GPC1, COL8A1, HR, HLA-DMB, DNHD1, F11R, TRIB3, CACNA1H, TGM1, SLC7A11, SOX8, DUSP15, HEY1, ANTXR1, BHLHE41, SERPINE1

Column: elife-74338-fig6-data2.xlsx-NSC_Full_Enrichr_Output-Unnamed_15
Genes (75): HERPUD1, HR, PDZD2, VCAN, ADAMTS1, ISG20, THBS1, CCND2, TMEM92, HLA-DMB, LAMB3, LEF1, SLC1A4, TNFRSF21, CYP1B1, L1CAM, FGF1, MT1X, FDXR, PIDD1, SOD3, ADAMTSL3, MX1, FZD8, ZFP36L1, ISLR, TGM1, DPP4, TNFAIP3, RAB42, TPCN1, ADAMTS12, ROR2, DUSP15, LOXL1, CTSL, CPPED1, RGS4, GPC1, ITGA7, TGFBR2, CTSV, COL1A1, EBI3, DCBLD2, BAIAP2, ANPEP, AQP1, HLA-DPB1, ESPN, COMP, SLC16A7, IRF1, FABP5, PDGFA, BGN, ITGA5, DNHD1, TF, HLA-DPA1, PTPRM, RPS6KA6, PTHLH, CREB3L1, IL4I1, GPC4, STC2, KRT18, MT2A, GRPR, TCIRG1, GNG7, BBC3, ZFP36, TUBA4A

Column: elife-74338-fig6-data2.xlsx-NSC_Full_Enrichr_Output-Unnamed_16
Genes (77): COMP, COL1A1, HSPG2, STMN1, COL10A1, TMEM92, DEPTOR, HMOX1, CLDN1, DUSP15, SGMS2, HLA-DQB1, RPS6KA1, EDNRB, DPP4, HLA-DOA, ESPN, CCNA1, BCAN, ATP13A2, HLA-DMA, CCND2, ARSI, TNFAIP2, CTSV, FABP3, HR, HYAL1, FGF1, TCIRG1, BBC3, PIP5KL1, APOE, ZFP36L1, HLA-DPB1, RAB42, COL6A1, MMP25, HERPUD1, RGS4, ITGA5, MMP11, GPC1, THBS3, DKK1, RAB6B, COL5A1, COL3A1, DDR2, NID2, TGM1, MSX1, RFLNA, IL4I1, PTGDS, ELFN1, CYP1B1, ANPEP, PDLIM2, CHAC1, LUM, LRRC32, FADS2, ADAMTS1, DRAM1, PERP, CCDC102B, STK32A, EHD2, PLB1, CD9, THBS1, CHRD, SOX8, ADAMTSL5, IRF1, TNFAIP3

Column: elife-74338-fig6-data2.xlsx-NSC_Full_Enrichr_Output-Unnamed_17
Genes (73): HLA-DMB, RAB42, FADS2, COMP, PLIN2, ROR2, CLDN1, MTHFD2, ESPN, HLA-DQA1, TGM2, P4HA2, DOCK10, MMP25, CCND2, TNFAIP3, PTGDS, TGFBR2, MLPH, PTHLH, ADAMTS3, DPP4, PERP, PLB1, NRIP1, GJA3, MMP11, ELFN1, P3H1, REPS2, COL3A1, LRRC32, RUNX1T1, KDELR3, CNOT12, ZFP36, VCAN, RPS6KA1, FGF1, AQP1, COL1A1, CSPG4, EMILIN1, AHR, HLA-DPB1, HLA-DMA, THBS1, ISLR, NIPAL3, TF, BBC3, SOD2, IGFBP1, CCL2, PDGFA, CRTAC1, DPYSL5, COL10A1, PDGFRB, DRAM1, CD9, KIF1A, RASD1, PPFIA4, POPDC1, THSD1, CREB3L1, DUSP15, GRPR, ADAMTSL4, SLC16A3, NEFL, IRF5

Column: elife-74338-fig6-data2.xlsx-NSC_Full_Enrichr_Output-Unnamed_18
Genes (79): VEGFA, S100A4, RAB42, ADORA2B, CTSL, HLA-DPA1, BBC3, BMP1, FGF1, ZFP36, DAB2, ICOSLG, CHAC1, SCG5, HAS2, PERP, THBS1, KRT18, ADAMTSL5, FDXR, SCD, PHLDA1, E2F8, HERPUD1, ROR2, RASSF4, BPGM, TBC1D8, MMP25, PML, SYT12, ADAMTS3, IL4I1, COL1A1, COL5A1, CNOT12, HLA-DRB1, SLC16A3, POPDC1, GJA3, GREM1, DPP4, TMEM92, CCDC102B, TMEM44, ESPN, EMILIN1, SCN1A, BEST1, HLA-DQA1, THBS3, HLA-DOA, CCL2, FLVCR2, RGS4, COL4A2, MT2A, LRRC32, IGFBP5, PDGFRB, IER3, HEY1, TGM2, CCND2, KIF1A, NIPAL3, HYAL1, CTSV, SQSTM1, SOX8, CLDN1, VCAN, FADS2, MMP11, CD9, AQP1, APOE, DRAM1, FABP5

Column: elife-74338-fig6-data2.xlsx-NSC_Full_Enrichr_Output-Unnamed_19
Genes (78): BBC3, DPP4, CCDC102B, AP1G2, TPPP, WNT5B, TUBA4A, CLDN1, APOL1, VEGFA, HSPG2, GPC1, KRT16, DDIT4, ITGA10, GJA3, HAS2, BCAN, SOD2, STC2, DRD2, SAMD11, APOE, ZFP36, CYP1B1, ELFN1, ANPEP, MAPT, COL4A2, TGM2, CA13, POSTN, HLA-DMB, RFTN2, CHAC1, CTSL, IRF5, HLA-DPA1, HEY1, NR4A1, SCD, ACVR1, AQP1, MMP25, SLC36A1, TGM1, SH3GL2, HLA-DRB1, MSX1, STK32A, CLTCL1, TF, PDGFRB, HLA-DQA1, PSD4, PTGDS, CCN3, TRIB2, RASSF4, AOX1, P3H1, COL3A1, ADAMTS9, HYAL1, TNFRSF21, MKNK2, HTATIP2, EFEMP1, TSPYL2, EMILIN1, COMP, SH3PXD2A, ICOSLG, ADAMTSL5, MT2A, IRF1, COL1A1, PLEKHN1

Column: elife-74338-fig6-data2.xlsx-NSC_Full_Enrichr_Output-Unnamed_20
Genes (68): GAL3ST3, IL4I1, IER3, SEMA6B, PTGES, STC2, ANPEP, HLA-DPA1, CDKN2B, AQP1, CD74, GPC1, BEST1, ZFP36, GK, SPHK1, NKX6-2, WNT5A, CCL2, CDSN, BMP1, TSPYL2, ITGA10, ACVR1, COL3A1, CTSL, PLK3, CASP4, COL5A3, SLC16A3, CSPG4, ADAMTS1, HAS2, PIP5KL1, HYAL1, PLB1, TNFRSF21, RPS6KA1, NRG1, FDXR, PLEKHN1, PHLDA1, AOX1, SH3PXD2A, ADAMTSL4, HBEGF, HLA-DPB1, HGFAC, THBS1, ADAM23, TMEM44, CEP250, CRTAC1, VEGFA, HEY1, TGM2, IGFBP1, NRIP1, VCAN, PDGFRB, HLA-DQA1, CCND2, KCNH2, TNFSF18, HLA-DRB1, EFEMP1, HERPUD1, PML

Column: elife-74338-fig6-data2.xlsx-NSC_Full_Enrichr_Output-Unnamed_21
Genes (71): RASSF10, ITGA11, FDXR, UBASH3B, CYP1B1, BIRC3, JAG1, IRF1, FADS2, KCNJ8, CREB3L1, FZD4, TBC1D10A, RASSF4, POSTN, FSCN1, CD9, HLA-DRB1, ADAMTS1, PPFIA4, COL6A2, GAS6, COL4A2, IGFBP5, HLA-DPA1, IMPDH1, ISG20, ADAMTSL4, PSD4, DUSP1, TSPYL2, SAMD11, ADPRHL1, CCND2, ICOSLG, BBC3, MMP7, COL6A1, MAPT, PIP5KL1, DDIT4, PDGFRB, COL24A1, ACVR1, MMP25, HMOX1, BGN, CNOT12, HYAL1, ADORA2B, MT2A, ANPEP, STAT5A, HLA-DRB5, AQP1, PLK3, TGFBR2, SNORC, BMP1, HGFAC, RHBDF2, HLA-DQB1, SLC16A3, TKTL1, DOCK10, MEF2C, TGIF2, ENC1, PRKCD, PTGDS, IL4I1

Column: elife-74338-fig6-data2.xlsx-NSC_Full_Enrichr_Output-Unnamed_22
Genes (71): COMP, ZFP36, HTATIP2, PHF10, NAPRT, IGFBP5, CD74, P3H1, CTSL, CAST, KAZN, FBN1, COL10A1, NEFL, MT1G, GPC1, COL4A2, ADAMTS1, ISLR, LAG3, FADS2, PIP5KL1, NEFM, CNOT12, LRRC4B, HBEGF, EGR2, CYP1B1, HLA-DPA1, PRX, TNFSF18, ENC1, LGI3, TSPYL2, PLEKHN1, APOE, TMBIM1, SLC39A14, EPS8L2, PSD4, WNT5A, GREM1, SCN8A, AP1G2, SH3PXD2A, KCND3, KCNJ2, HYAL1, CDH15, PLXNB2, ZNF385A, GJA3, TRIB3, PTGES, BMP1, HMOX1, SLC26A6, WNT5B, ACVR1, ITGA7, KDELR3, BGN, ICOSLG, MT2A, ADGRV1, SLC16A3, STON1-GTF2A1L, ADAMTSL5, PRKCB, LAMB3, CASP4

Column: elife-74338-fig6-data2.xlsx-NSC_Full_Enrichr_Output-Unnamed_23
Genes (74): LUM, HLA-DQA1, PHLDA1, RAB42, PAX6, PMP22, CCDC78, FLVCR2, CDH13, FST, HBEGF, HLA-DQB1, SLC36A1, LOX, ICOSLG, UNC5B, IER3, ADAMTS9, MAMDC4, COL10A1, HYAL1, TPCN1, HMOX1, NEFM, CYP1B1, EMILIN1, FOXP2, SKAP2, E2F8, TCF12, TBC1D10A, SFRP4, ADAMTS1, SH3PXD2A, P3H1, ADGRE5, SPHK1, BAIAP2, HLA-DMA, NEFL, RPS6KA1, NUPR1, HLA-DOA, FIBCD1, JAG1, SLC16A3, LIF, SQSTM1, WNT5A, CASP4, PIP5KL1, IL4R, LAG3, COL6A3, FOSL2, PPFIA4, HEY1, AP1G2, CNOT12, PDGFRB, TGM2, HLA-DPB1, DKK1, TBC1D8, WNT5B, HLA-DPA1, SNAI2, HGFAC, GDF15, ADPRHL1, GPC1, ACVR1, ZFP36, PLEKHG4

Column: elife-74338-fig6-data2.xlsx-NSC_Full_Enrichr_Output-Unnamed_24
Genes (64): GAB1, HLA-DQB1, TBC1D10A, ADM2, WNT5A, HSPG2, SFRP5, CDH13, FST, IER3, FBN1, FLVCR2, SPHK1, CRTAC1, ISLR2, ADAMTS9, FDXR, GFRA1, EMILIN1, GEM, ZNF385A, POSTN, NIPAL3, PLEKHG4, ASRGL1, PADI2, BARD1, VEGFA, SEMA6D, ACVR1, NRG1, COL5A1, EFEMP1, P3H1, ICOSLG, HAS2, CD70, PIP5KL1, TSPYL2, MTHFD2, PSD4, DAB2, CREB3L1, CCND2, PLEKHN1, SLC16A3, MORC4, TGM2, COL10A1, MTUS1, IGFL3, DMTN, HLA-DRB1, MREG, CAST, F3, SNAI2, LAMB3, SQSTM1, BGN, CCL2, SPNS1, HLA-DQA1, PRKCD

Column: elife-74338-fig6-data2.xlsx-NSC_Full_Enrichr_Output-Unnamed_25
Genes (62): DKK3, TGM2, ICOSLG, RHOF, DUSP1, SLC30A3, KAZN, BIRC3, WARS1, HAS2, POSTN, RAB11FIP5, SMAD7, AP1G2, COL4A1, JAG2, LAG3, HLA-DPA1, FN1, HEY1, CYP1B1, MAMDC4, ISG20, FTSJ1, IER3, MMP7, FLVCR2, PRKCD, TMEM150A, ZNF385A, PRX, GJB2, HTATIP2, SPRY4, SKAP2, KCNH2, BCAN, ITGA7, CSPG4, LMCD1, GREM1, DRD2, CCDC78, COL6A1, TSPYL2, ISLR2, P3H1, CDKL5, SLC16A3, PSD4, SPHK1, RPS6KA1, DKK1, ATP13A2, VEGFA, PDGFRB, PTGDS, LYNX1, NTRK3, IRF1, NPAS4, PCDHB11

Column: elife-74338-fig6-data2.xlsx-NSC_Full_Enrichr_Output-Unnamed_26
Genes (61): BMP1, TXLNB, ARRDC2, PRKCD, ASPHD1, CASP4, TGFBR2, FBN1, HMOX1, CDKL5, HLA-DOA, MGLL, HLA-DPA1, CBR1, P4HA2, MMP7, POU3F3, S100A2, SLC36A1, ATP13A2, TRNP1, PLXNA3, SFRP4, LIF, MAPT, PLK3, HSPG2, WNT5B, ZNF385A, WNT5A, ANPEP, ACTA1, CD74, SOD2, ITGA3, CMBL, MORC4, TSPYL2, CCDC78, TCF7L2, HYAL1, C1QL1, BCAN, COL10A1, MMP11, SLC30A3, KRT18, GBGT1, TMBIM1, SPHK1, ACVR1, PIP5KL1, P3H1, ADAMTS9, PRX, PRKCB, PTGDS, DMD, DKK1, HGFAC, SLC16A3

Column: elife-74338-fig6-data2.xlsx-NSC_Full_Enrichr_Output-Unnamed_27
Genes (54): NELL1, EMILIN1, MAMDC2, MYEOV, ADAMTS9, SLC9A5, KIFC2, COL1A1, ZNF385A, LIF, MEF2C, IER3, HBEGF, RPS6KA1, MMP7, PRX, ATP2B1, CD74, CCL2, MAMDC4, ITGA3, GKAP1, SPHK1, CYB561, RFX4, ADPRHL1, GJB6, H2AC6, IGFBP1, ICOSLG, FTSJ1, HLA-DPB1, SH2D5, CDKN2B, CAST, VEGFA, LYNX1, HIC1, SEMA6D, VCAN, COL6A2, PADI2, SOD2, CDH13, CCDC78, GREM1, BGN, PPFIA4, LOX, TOX3, PLEKHG4, FDXR, PDGFRB, ACVR1

Column: elife-74338-fig6-data2.xlsx-NSC_Full_Enrichr_Output-Unnamed_28
Genes (58): NEFM, HLA-DQA1, HLA-DQB1, COL1A1, FSCN1, IGFBP1, MYEOV, TEK, COL6A2, EEF1A2, UNC5B, DKK1, HBEGF, NKX6-2, TF, WNT5B, COL5A3, ADPRHL1, ASPHD1, BGN, CYP1B1, FOXL1, RAB3IL1, CCDC78, SPNS1, TMT1B, LYNX1, SPHK1, IER3, MAPT, TMEFF2, LAG3, PLEKHG4, MAMDC2, DCBLD2, COL4A2, POSTN, NR4A2, GREM1, NTRK3, TRAF1, CTDSPL, KAZN, SLC30A3, HSPG2, MYL9, SEMA6D, MARCKS, ACVR1, ID2, MT1G, ENC1, ROR2, COL5A1, HLA-DRB5, PDGFRB, FRMD6, TMEM150A

Column: elife-74338-fig6-data2.xlsx-NSC_Full_Enrichr_Output-Unnamed_29
Genes (55): SLC9A5, PXDN, RAB3IL1, TGIF2, RHBDF2, LUM, HYPK, IL34, SEMA6D, FDXR, VGF, CCDC78, MAMDC4, SH3RF2, POU3F1, HTATIP2, SFRP4, FNDC5, ADORA2B, LAG3, S100A4, MYO1D, MAB21L2, PADI2, IRF5, ST6GAL1, COL3A1, BGN, PLEKHG4, LOX, P4HA3, CNOT12, VCAN, HSPG2, VAMP1, PITPNM3, CD74, TBC1D10A, FST, PKP1, IL4R, NUPR1, NTRK3, MTUS1, ACSL1, TRAF1, DUSP1, PTGDS, BCAN, P4HA2, MMP7, ATP2B1, HLA-DRB1, GAS1, UNC5B

Column: elife-74338-fig6-data2.xlsx-NSC_Full_Enrichr_Output-Unnamed_30
Genes (57): SLC30A3, ID1, EPDR1, AHRR, ITGA5, VEGFA, MTHFD2, JAG1, SPHK1, DUSP1, IRF1, COL4A1, SFRP5, PRKCB, PLEKHN1, BCAN, LYNX1, ADAMTS9, ITGA3, GAS6, GK, RAB3IL1, HSPG2, CDKL5, ARRDC2, CTDSPL, HBEGF, MT1G, ATP13A2, HLA-DQA1, WNT5A, SOD2, IL4R, SEMA6D, COL6A1, PLEKHG4, NRG1, RHOF, IER3, MMP11, RRAD, COL4A2, PRKCD, KAZN, AOX1, IGFBP1, OSGIN1, FRMD8, VCAN, COL3A1, EPHA3, DAB2, FN1, HLA-DPA1, SLC39A14, PCDHB5, ADORA2B

Column: elife-74338-fig6-data2.xlsx-NSC_Full_Enrichr_Output-Unnamed_31
Genes (60): ARHGEF4, PTGDS, HLA-DQB1, ARRDC2, CSPG5, TNFSF9, COL6A2, FN1, CASS4, MMP11, CYB561, NRG1, LIF, FTSJ1, POU3F1, NR4A2, GEM, CTDSPL, TM4SF1, HSPG2, LMO2, DUSP23, COL4A1, BGN, RNF180, TPPP3, FST, PDGFA, CSF1R, PNCK, HIC1, HTATIP2, DDIT4, HLA-DPA1, CRISPLD2, SPHK1, TBC1D8, TEK, SOD2, RHOF, S100A4, CCDC78, ST6GAL1, SEMA6D, HBEGF, IGFBP5, VCAN, MYEOV, FOXL1, CAST, EEF1A2, PHF10, SLC16A3, MTUS1, COL4A2, PXDN, HLA-DRB1, RAB3IL1, MMP7, MAMDC2

Column: elife-74338-fig6-data2.xlsx-NSC_Full_Enrichr_Output-Unnamed_32
Genes (56): AK4, WARS1, KAZN, COL4A1, CSF1R, ENKUR, HTATIP2, LIF, CTDSPL, COL5A1, TMBIM1, HLA-DRB1, MAMDC4, TUBA4A, SQSTM1, PDE3A, LYNX1, COL4A2, VEGFA, EPDR1, ACSL1, ISLR2, RGMA, PLCD4, POU3F1, TM4SF1, SLC39A14, TTC7A, ITGA5, BMP1, WNT5A, CCDC78, GREM1, COL6A2, COL6A3, LEF1, VGF, BGN, DDIT4, FOSL2, PHKA2, CABP7, PKP1, SNAI2, TRAF1, TXK, NRG1, SLC16A3, PCDHB4, VCAN, PBX3, IGFBP5, P3H1, BAIAP2, FGFR4, MTUS1

Column: elife-74338-fig6-data2.xlsx-NSC_Full_Enrichr_Output-Unnamed_33
Genes (54): WNT5B, VGF, PRKCZ, HBEGF, PLIN2, TM4SF1, UNC5B, FTSJ1, MYRF, VEGFA, TRNP1, SLC36A1, SPHK1, ARRDC2, KAZN, MDFI, MTUS1, DOK7, PDGFB, ITGA5, SH3RF2, HLA-DQB1, IGDCC4, DKK3, PDGFA, TRAF1, SPINT1, ENKUR, LOX, PLEKHG4, GREM1, ITPR3, PXDN, ISLR2, TAGLN3, COL8A1, COL1A1, HSPG2, GAS1, RRAD, DKK1, TBC1D8, KRT7, TUBA4A, COL4A2, POU3F1, CDH13, RHOF, SNAI2, JCAD, COL6A2, CCNA1, TTC7A, EPDR1

Column: elife-74338-fig6-data2.xlsx-NSC_Full_Enrichr_Output-Unnamed_34
Genes (50): LTBP1, DAB2, TRAF1, WNT5A, NRG1, SPHK1, MDFI, CRLF1, COL9A3, MYL5, S100A4, LEF1, LOX, MYEOV, ZDHHC23, TPRG1L, GREM1, HGFAC, POU3F1, MATN2, RGMA, HIC1, ENKUR, CAST, TOX, FTSJ1, COL4A1, SLC39A14, MAPKAPK3, ASPHD1, FNDC5, FRMD6, SEZ6L2, KRT7, FST, FGF13, TRIB3, ITPR3, NR4A2, HSPG2, VGF, LYNX1, FOXL1, THBS1, C1QL1, SH3RF2, COL6A1, ROR2, PROCR, PRKCD

Column: elife-74338-fig6-data2.xlsx-NSC_Full_Enrichr_Output-Unnamed_35
Genes (55): ROR1, OAF, ITPR3, VGF, KIFC2, HBEGF, FRMD6, IGSF9, P4HA2, HSPG2, RGMA, TPCN1, TBX2, MAMDC4, GADD45G, PHKA2, NR4A1, ADPRHL1, LRRC15, DAB2, COL8A1, DISP2, RIPPLY1, KRT17, BCAN, RHOF, CACNA1H, TMEFF2, KDELR3, COL4A1, SSBP3, SEMA6D, TMEM37, MYL5, SLC39A14, WARS1, COL6A2, FIGN, APBA2, KRT18, DDR2, DGKI, ADORA2B, CHRD, COL5A1, LMO2, TMEM45A, SEZ6L2, DKK1, BGN, ASPHD1, TUBA4A, PTHLH, ISLR2, CTDSPL

Column: elife-74338-fig6-data2.xlsx-NSC_Full_Enrichr_Output-Unnamed_36
Genes (50): RDH5, TBC1D2, TMEM37, TMEFF2, COL6A2, RGMA, TP73, ACSL1, ADORA2B, SMAD7, PHKA2, PRKCZ, PDGFA, RNF128, SEZ6L2, SCN8A, LAG3, BCAN, MAPKAPK3, COL4A1, PLA2R1, CRISPLD2, HIC1, VEGFA, NTM, PLEKHG4, TMEM45A, CCDC78, NTRK3, ZFP36L1, KAZN, CACNA1H, SPSB1, PRKCD, MMP11, SKA2, CDH13, HSPG2, CACNA1G, RAB3IL1, TTYH2, FNDC5, FGF12, TBC1D8, COL5A3, TUBA4A, CASS4, GDNF, PXDN, DOK7

Column: elife-74338-fig6-data2.xlsx-NSC_Full_Enrichr_Output-Unnamed_37
Genes (52): POU3F1, DPP4, TMEM217, HIC1, DDIT4, COL6A2, COL4A1, P4HA2, ADPRHL1, NPAS4, TMEFF2, COL6A1, CD180, MREG, TGFBR2, MYL5, DAB2, FRMD6, COL6A3, TRAF1, CACNA1H, FNDC5, SPHK1, CXXC4, COL4A2, OSGIN1, CCNA1, ASPHD1, PXDN, TCF7, THBS1, VGF, AMDHD2, SQSTM1, LYNX1, NHSL3, SPNS1, RCN3, ISLR2, MAPKAPK3, P4HA3, IRF1, VCAN, SNAI2, TRNP1, BRIP1, CRISPLD2, GEM, NID2, SLC9A5, CDHR1, GREM1

Column: elife-74338-fig6-data2.xlsx-NSC_Full_Enrichr_Output-Unnamed_38
Genes (46): AMDHD2, CRISPLD2, HSPG2, GAS6, ASPHD1, RIPK4, RHOF, NHSL3, GNG4, NELL2, TNFSF9, TRIB2, COL8A1, GREM1, ARRDC2, ITGA5, ROR1, CDKL5, KIFC2, VCAN, RNF128, RDH5, PTHLH, SPNS1, CYP27B1, LMO2, VAMP1, S100A4, THBS1, SLC9A5, VGF, TPPP, DOK7, RGMA, COL5A3, COL4A2, COL6A2, TPRG1L, CDH13, PKP1, KLF9, COL6A1, MYL5, SOD2, MAP2, SCN8A

Column: elife-74338-fig6-data2.xlsx-NSC_Full_Enrichr_Output-Unnamed_39
Genes (45): CCDC78, MLXIPL, COL6A3, PXDN, COL8A1, NHSL3, CBS, S100A4, PLXNB2, ZNF704, TMBIM1, VGF, STRA6, VEGFA, VCAN, MTUS1, TNFSF9, IRF5, FSCN1, PDGFA, HIC1, EBI3, FNDC5, ZFP36L1, TPPP, NELL1, MAPKAPK3, SPINT1, ASPHD1, POU3F1, NUPR1, MATN2, P4HA3, SCN8A, LMO2, COL6A1, ARRDC2, ROR1, ROR2, SFRP5, PTHLH, GAS6, HAS2, SLC22A4, LOX

Column: elife-74338-fig6-data2.xlsx-NSC_Full_Enrichr_Output-Unnamed_40
Genes (46): TRAF1, ITPR3, MGLL, FTSJ1, COL8A1, TLCD1, SLC9A5, ITGA5, CDH13, COL6A2, GPC1, TEK, COL4A1, SCN8A, ROR2, DDIT4, SLC30A3, FRMD6, PDGFA, DRD2, PAX8, JAG2, HSPG2, KITLG, COL6A1, TPPP, ISLR2, DISP2, AHRR, DPP4, COL1A1, CEP70, SEMA7A, BGN, ASPHD1, SPNS1, S100A3, COL6A3, IRF5, DDR2, RGS20, MYEOV, NFKBIE, FLG, TTC9, ITGA7

Column: elife-74338-fig6-data2.xlsx-NSC_Full_Enrichr_Output-Unnamed_41
Genes (46): AK4, RAB3IL1, IRF1, SLIT2, LRRC15, FLRT1, SEMA6D, STAT5A, MEGF6, RHOV, FAHD2A, RDH5, HLA-DPB1, ADPRH, DKK1, SPOCK1, TMSB15A, SQSTM1, TRIB3, GDNF, ITGA5, TLCD1, KDELR3, FSCN1, PKP1, SH3RF2, JAG2, COL6A2, LOX, HAS2, ITGA7, DGKI, TRNP1, DDIT4, CACNA1H, PXDN, KAZN, HBEGF, PHKA2, ARHGEF4, DOK7, HSPG2, GAS6, KIFC2, BCAN, TNFRSF21

Column: elife-74338-fig6-data2.xlsx-NSC_Full_Enrichr_Output-Unnamed_42
Genes (44): MMP11, SQSTM1, GGT5, DOK7, ITGA5, MSX1, TMEFF2, COL6A3, PDGFA, FOXL1, GAS6, VAMP1, IRF1, NUPR1, SLC39A14, THBS1, COL6A1, TPPP, MTUS1, MGLL, RHBDL3, VGF, GEM, HLA-DQB1, PXDN, SPNS1, AHRR, KCTD12, FRMD6, RFX4, PTGES, DDR2, S100A4, MAP7, STAT5A, HBEGF, MAPT, MYL5, TMEM217, RGMA, GOLGA7B, SEMA7A, TMEM119, TLCD1

Column: elife-74338-fig6-data2.xlsx-NSC_Full_Enrichr_Output-Unnamed_43
Genes (44): HOXB6, CDSN, KIFC2, COL6A1, PORCN, TRNP1, BIRC3, MDFI, JDP2, IL32, KDELR3, GGT5, CDH13, LAMA4, CACNA1H, CSPG4, PROM1, FRMD6, SLC9A5, FNDC5, PRODH, SQSTM1, ARHGEF4, FTSJ1, S100A4, CGREF1, COL9A3, LRRC15, MGAT4A, STC2, CCDC40, DAB2, ASPHD1, CRLF1, RAB3IL1, RIN1, TMEM217, MGLL, DISP2, NUPR1, PTGES, DDR2, COL8A1, CACNG4

Column: elife-74338-fig6-data2.xlsx-NSC_Full_Enrichr_Output-Unnamed_44
Genes (48): LRRC4C, TUB, MELTF, TSPAN9, SQSTM1, CDKN2B, TMEM106A, E2F8, CCDC80, ADA, KCNE4, CDSN, FRMD6, KRT16, CDH15, ROR1, S100A3, SCN8A, COL6A1, PCDH10, COL6A3, LRRC15, ID2, COL8A1, PLIN2, LAMA4, CDH13, DGKI, APCDD1L, SLC22A4, CCDC40, FNDC1, LOX, PTGES, FNDC5, TLCD1, MATN2, GPC1, RGMA, PADI2, NHSL3, GAS6, BIRC3, VCAM1, PDGFA, LTBP2, TRAF1, ATP13A2

Column: elife-74338-fig6-data2.xlsx-NSC_Full_Enrichr_Output-Unnamed_45
Genes (46): POPDC2, B3GNT9, NID2, OPRD1, TCF7, PDE2A, CLTCL1, APCDD1L, EGLN3, KCTD12, ARSI, PDGFA, EPAS1, KCNE4, FGFR4, IRF1, SPNS1, MYL5, GPC1, S100A4, PHF10, CASS4, SLC39A14, EEF1A2, CYB561, HBEGF, TNFSF18, SLFN5, KIFC2, TMBIM1, ASPHD1, GAS6, CDH15, NDNF, COL6A3, RAB6B, SQSTM1, COL9A3, SLC22A4, RNF128, IRF5, SLC43A2, LUM, PTGES, FLG, KDELR3

Column: elife-74338-fig6-data2.xlsx-NSC_Full_Enrichr_Output-Unnamed_46
Genes (41): SQSTM1, CRLF1, HBEGF, ASPHD1, FBN1, LOX, COL6A1, TRIB2, YPEL1, ITGA7, ROR2, CHRNA1, WSCD1, ADA, CLTCL1, EBI3, TFPI2, LEF1, SNAI2, HMOX1, HIC1, NDNF, MMP11, CHRD, MAPT, EGR2, DOK7, MGLL, COL1A1, SCN8A, NTM, APOE, PCDH10, JAG1, TTYH2, PDE2A, FLG, ADAMTS12, THBS1, OSBP2, TMEM86A

Column: elife-74338-fig6-data2.xlsx-NSC_Full_Enrichr_Output-Unnamed_47
Genes (40): APOL1, ADAMTS12, KCTD12, FN1, B3GNT9, NR4A2, DOK7, THBS3, CSF1R, CAMK2A, EBPL, DNASE1L1, STXBP2, DDR2, COL1A1, MATN2, PLXNB2, LAMA4, NTRK3, ITGA5, CDHR1, TMEM106A, MAOB, SCN8A, ENKUR, JDP2, PBX3, HLA-DRB1, NID2, CHST15, IRF5, DRD2, PDGFA, GLT8D2, SIAH3, PTGES, RASL12, TCF7, COL6A1, HBEGF

Column: elife-74338-fig6-data2.xlsx-NSC_Full_Enrichr_Output-Unnamed_48
Genes (41): COL6A2, EBI3, SMAD6, BIRC3, DCLK2, BEAN1, PLK3, CCDC40, OPRD1, IL34, KCNE4, SEMA7A, THBS1, DDR2, SRPX2, ROR2, HLA-DQB1, DNASE1L1, NOTUM, THSD1, PDGFA, TTYH2, DOK7, PCK2, SLC1A4, FBXL8, CHRD, NID2, PCDH15, NR4A2, VGF, OPCML, CDH13, FSCN1, ENDOD1, TLCD1, SEZ6, ABTB1, FZD8, GAS6, NUPR1

Column: elife-74338-fig6-data2.xlsx-NSC_Full_Enrichr_Output-Unnamed_49
Genes (39): SLC22A4, AIF1L, COL24A1, MT1G, STXBP2, PHLDB2, PDGFA, PCDH15, AK4, FBXL8, ADORA2B, EGR2, PCDH10, ASPHD1, TMEM63C, LTBP2, GPC1, INSM1, SUSD2, PADI2, ROR2, THBS1, VEGFA, ABTB1, DNASE1L1, KCNE4, ITPR3, NR4A1, LEF1, DDR2, AGPAT2, SEZ6L2, SMAD7, COL6A1, ADAMTS14, CDH15, EPAS1, FN1, RIN2

Column: elife-74338-fig6-data2.xlsx-NSC_Full_Enrichr_Output-Unnamed_50
Genes (42): PROC, TCF7, BIRC3, PCDH15, PDGFA, VCAM1, LAMA4, PDE10A, RIN2, TMEM132E, LTBP2, TLCD1, H2BC5, GJB6, CCDC40, LEF1, COL6A2, LIF, BEAN1, ADAMTS12, SEZ6L2, NPAS1, PDLIM2, APOE, TRIB3, OSGIN1, GAS6, EPAS1, AK4, SOD2, ADAMTS14, LUM, PKP1, CRISPLD2, COL1A1, HBEGF, NR4A1, FBXL8, THSD1, JDP2, STXBP2, TOX

Column: elife-74338-fig6-data2.xlsx-NSC_Full_Enrichr_Output-Unnamed_51
Genes (39): ADI1, PDGFA, NIBAN1, KIAA1958, VCAM1, LIF, TCF7, NPAS1, BIRC3, SPNS1, TBX2, MFAP5, PLXDC1, SEMA7A, NR4A1, CACNA1G, FREM2, SEZ6L2, CYTH3, CAMK2A, SQSTM1, PAPSS2, RASSF10, CDH15, SKAP2, PDE2A, ITGA11, ENDOD1, DOK7, COL24A1, ITPR3, MGAT4A, NID2, TTYH2, STXBP2, PTHLH, AK4, ARHGEF4, GJB6

Column: elife-74338-fig6-data2.xlsx-NSC_Full_Enrichr_Output-Unnamed_52
Genes (41): TRNP1, PAPSS2, SEZ6, PDGFA, H2BC5, GJB6, SLC1A4, PKP1, CCDC88C, CACNA1H, SLC43A2, COL3A1, NDNF, OSBP2, HLA-DMB, COL24A1, POPDC2, PCDH15, AMDHD2, PPM1J, TCF7, CYGB, LTBP2, PLXNB2, MYL9, CYTH3, RDH5, SOD2, CACNA1G, FN1, SQSTM1, CSPG5, LRRC15, CCDC40, AK4, ADCY7, ISG20, VEGFA, LAMB3, AHNAK, COL5A3

Column: elife-74338-fig6-data2.xlsx-NSC_Full_Enrichr_Output-Unnamed_53
Genes (42): DRAM1, SOD2, SLC1A4, RASL12, LAMB3, GDF15, MLXIPL, ITGA11, DAB2, UAP1L1, HRH2, PDGFA, NOTUM, ZFP36L1, ID3, RRAD, AK4, CYP27B1, NPAS1, ITPR3, FSCN1, COL5A3, SGMS2, FOXS1, COL9A3, CSF1R, TLCD1, GOLGA7B, FLG, CYGB, LUM, CCDC40, ABTB1, SLC22A4, ADAMTS12, KCTD12, PML, HAS2, TCF7, LENG8, SSBP3, NFATC2

Column: elife-74338-fig6-data2.xlsx-NSC_Full_Enrichr_Output-Unnamed_54
Genes (34): SRPX2, CCL2, LUM, KITLG, PLXNB2, MAPT, PDLIM2, SEMA7A, LTBP2, TBX2, FN1, AK4, TSPAN9, NRIP1, NR4A1, AMDHD2, PCDH19, ABTB2, INSM1, CACNA1G, FGFR4, PADI2, LENG8, NID2, AGPAT2, SOD3, PDGFA, SLC1A4, EBPL, FOXS1, ITGA11, TLCD1, BMP1, MEGF6

Column: elife-74338-fig6-data2.xlsx-NSC_Full_Enrichr_Output-Unnamed_55
Genes (38): GPC1, CFH, GAS6, PLXNB2, SEZ6L2, GOLGA7B, CACNA1H, SPSB1, COL9A3, RDH10, ULBP1, STC2, GJB2, FN1, SLC1A4, ITPR3, COLQ, COL1A1, COL5A1, KIAA1958, PAPSS2, VEGFA, PCDH10, HRH2, CHST15, PORCN, HMOX1, CACNA1G, DMD, GDNF, TCF7, RDH5, THBS1, ADCY7, MTFP1, PLCH1, HAS3, CDH15

Column: elife-74338-fig6-data2.xlsx-NSC_Full_Enrichr_Output-Unnamed_56
Genes (38): SLC38A5, STC2, COL9A3, IL7R, HMOX1, L1CAM, FGFR4, PDLIM2, COL3A1, DMD, IRF5, EPS8L2, GPC1, RRAD, TPPP, FGF12, PRR5, COLQ, CACNA1H, GARIN1A, GAS6, SPATA18, PDGFA, GOLGA7B, ADAMTS14, TPRG1L, SLC1A4, COL5A3, ADCY7, TPPP3, COL1A1, MLXIPL, NHSL3, CHST15, NPAS1, TTYH2, AGPAT2, BMP1

Column: elife-74338-fig6-data2.xlsx-NSC_Full_Enrichr_Output-Unnamed_57
Genes (38): KCNJ2, PPM1J, SLC1A4, TPPP, CRLF1, CLTCL1, AGPAT2, PMP22, TP73, FGF13, FGFR4, P4HA2, TF, HAS3, CACNA1G, CYP27B1, MGLL, DMD, SEZ6L2, ROBO3, HLA-DMB, FABP3, PDZD2, ULBP1, TMEM119, APOL1, RASD1, EPS8L2, PDLIM2, KDELR3, COL1A1, MAOB, CCDC40, MFAP5, NIBAN1, TCF7, SOD3, DRD2

Column: elife-74338-fig6-data2.xlsx-NSC_Full_Enrichr_Output-Unnamed_58
Genes (37): CREG2, NPTX1, COL18A1, OPCML, DGKI, ADGRG2, HAS2, GOLGA7B, COL5A1, GJB6, THBS3, STRA6, SNAI2, MFAP5, EPAS1, PLXNB2, COL3A1, SEZ6L2, FGF12, SLC38A5, ULBP1, DRD2, AK4, SLC22A4, KCNN3, RHOV, KITLG, RDH10, NPAS1, PDLIM2, CHRD, CACNA1H, DRAM1, HES2, COLQ, PRR5, PLXNA3

Column: elife-74338-fig6-data2.xlsx-NSC_Full_Enrichr_Output-Unnamed_59
Genes (39): NPAS1, AGPAT2, GPC1, IL32, COL1A1, CRLF1, GDNF, PTHLH, P4HA2, CCDC3, COL3A1, MSX1, JAG2, PRODH, ZNF771, CGREF1, CDKN1A, HES4, HES2, RRAD, ROBO3, PDGFA, RCAN3, VCAM1, AMDHD2, OPRD1, MKNK2, ADAM23, SEC14L2, CDH15, CCDC40, KCNJ2, COL5A1, RASSF10, GOLGA7B, TSPAN9, SEZ6L2, PRR5, PCK2

Column: elife-74338-fig6-data2.xlsx-NSC_Full_Enrichr_Output-Unnamed_60
Genes (38): FBN1, OPCML, PAPSS2, EGLN3, ROBO3, FGFR4, HRH2, STRA6, NHSL3, PLEKHG4B, COL5A3, STXBP2, PDLIM2, CACNA1H, PDE2A, HCN2, JAG2, GPC1, COL5A1, AK4, PLXNA3, TSPAN9, IL32, DNASE1L1, GNRH1, COL24A1, COL18A1, CAMK2A, IMPDH1, AGPAT2, HAS3, MFAP5, ITGB2, PLK3, CYGB, RAB11FIP5, PODXL2, PTGES
